Paper: PMC12305477
Gene lists read by software from the paper's tables and supplementary files (Rummagene). Names were converted to human gene symbols, whatever the organism studied; row order is not kept.

Column: v1.xml-TABLE_2-Unnamed_0
Genes (7): TP53, SMAD4, IDH1, CDKN2A, TGFBR2, ARID1A, SF3B1
